Paper: PMC9393167
Gene lists read by software from the paper's tables and supplementary files (Rummagene). Names were converted to human gene symbols, whatever the organism studied; row order is not kept.

Column: 41392_2022_1098_MOESM2_ESM.xlsx-Table_S1-Unnamed_3
Caption: We identified 3688 AASEs affecting 208**1**  Supplementary Tables
Genes (2067): MAPK11 SETD9 RPS6KA3 STAMBPL1 BPTF RBM15 SYBU GPR35 ZHX3 ZNF283 COX6C MTUS1 SIAH1 STAG2 ENDOV RBMS1 AJUBA TC2N CLIP4 ARHGAP27 PORCN IL32 TMEM237 PTOV1 TVP23C MFSD6 PLEKHM2 MAP3K8 SLK APOLD1 AFF1 RAC1 CLSPN ANGEL1 UVRAG GOLM1 TAOK2 ETS2 PHKA1 RBPMS DTNB COXFA4L3 CNOT3 NUDT6 REPS1 CFL1 SORBS2 UNG UPK3B ABCC3 CPEB2 COL18A1 SCRN2 ANO1 IFT20 PRR13 MOB3C RBFOX2 LMO7 EFNA5 THUMPD3 TBC1D14 EPN1 TTC39C ZNF226 PSMB5 LRRFIP1 C3orf18 GPATCH2 ENTR1 POLM FGD3 ACSS3 ARHGAP45 ZFAND6 WDR27 IL1R1 MEIOC CFAP251 COPZ1 GLIPR1L2 KHNYN NAV2 MPPE1 SPATA6L APEH CCDC24 GLS TK1 PRSS36 RNPC3 AGAP1 TMEM178A CHD8 RALGPS2 SLC52A1 CHTOP HDHD3 KLC2 FLAD1 ATG10 BCAR3 CKLF-CMTM1 PLD3 SPATA13 BORA RAMP2 SLC43A2 ANKS3 LRR1 CATSPERT CCNDBP1 COA1 MITD1 IL1RN H6PD SGCE LZTS3 PCDH7 TFEC CDCA3 PLEKHM1 PTP4A2 HNRNPDL HSF4 SPAG9 C12orf76 HBP1 MT1G KDM4B ZFTRAF1 COL4A5 ZBTB7A TBC1D31 PRDM1 TNRC6B ZNF28 PPFIBP2 PIGX STK32C LRRFIP2 SAMD4B ABHD14B ZNF587B PIK3R1 VPS13A RPGR NUP62 SPATS2L FAM110A TAF1D PSMA4 ROMO1 C1QC ANP32A HPCAL1 ARVCF CD46 UNC50 P2RX5 DUSP18 PKP4 DENND10 MEIS2 STXBP5 INPP5F FOXJ3 CP TANGO2 CAMKK1 MDK TNFSF15 CLDN15 KDM3A GGTLC1 ZNF69 ZNF814 RPL5 ZNF558 CHD3 NECTIN2 PDLIM7 ZNF106 MCAT MT1H HYAL1 PPOX HYDIN STOX1 DBNDD2 KLK10 PSME1 RAI14 MAF CTNNBIP1 STXBP2 IPO11 AP4B1 MAFG AGBL2 SARNP SEMA6C ERMAP SLC44A1 PODNL1 MARCHF2 GABRE FNBP1 EXOC7 RPS24 BEX2 SBF1 AK7 ST6GAL2 HDLBP PPP1R1B BDNF SERPINA1 JADE2 ASNS PXN SBNO2 EVI5 ATP6V0A2 PQBP1 CAB39L HAGHL RUNX2 MARK3 CTBP1 RPS15 SLC5A6 RPL19 ATP5IF1 SHROOM4 CTBP2 ARHGEF11 UQCC4 ZNF397 KAT6B NAXD ST3GAL3 ZFAND1 NR4A2 ATG16L2 H4C16 TPT1 DNAH7 GALNT10 LIG4 HYKK PTCD1 CDH23 MORN1 MIPOL1 SRBD1 MALL AGAP3 PTPRA LRTOMT NEK3 CCDC77 CFAP298 TTLL10 IRF5 FAM174C PARP15 PYHIN1 STAT1 TOM1L1 UBE2Z PLEKHA6 HAUS7 BEAN1 TMEM230 ZBP1 RNF149 NOVA1 DVL1 ARHGEF10L WDR20 LTBP3 GPS1 SH3BP2 LPAR2 ZDHHC24 CYFIP2 YY1AP1 TET2 APLP2 POLA2 ZNF211 PLXNC1 SAXO6 SNRNP70 ACOXL PEX26 MCFD2 GSN MRPL33 GCOM1 IL6 RNASE1 PKMYT1 CREM THAP5 CBFA2T2 SYNRG CIDEB MFSD11 DLC1 EVA1A DYRK1B CAPN10 AKAP9 SLC9B1 IQSEC2 RASGRP2 RASGRP3 UBR4 NASP ZBTB25 TEX264 RBM23 BROX MIGA2 MINDY1 ASB2 SORBS1 SPEF2 ZNF141 NFIX ARHGEF3 EML3 RAB11FIP3 ENOSF1 NCALD XRCC3 HSH2D ABR MEGF6 CYGB NXT2 NFYA ZFYVE28 FAM219B MAP3K7 PLXNB2 HDGF TMEM51 PLCB4 DOCK8 SENP7 ADCY1 FBXL8 NOP2 RNF212 ARMCX5 SLC10A7 SGIP1 UIMC1 SMCO4 TGFBR3 SSPN VEGFA FNIP1 SLC25A36 SDHC MXI1 ATXN2 EVL ZNF577 DOCK9 SYT8 PDE5A ARID5B DIAPH2 CCNL1 ABLIM1 RSPH1 ULK1 YWHAE HNRNPUL1 USP48 OGFOD3 MCTP2 NR3C2 DHRS1 CCNT2 HTATIP2 IL20RA CAPN3 COA8 SCUBE2 SLC39A13 PHYKPL MCF2L PPP3CB RUSC1 WDR93 SEC11A POSTN ERCC1 CFAP70 TJP2 DMD EPB41L5 IL17RE ZNF580 CSTF3 EEF1D CSDE1 BOLA3 LRBA BIN1 ST8SIA1 THEM4 CEP57 TRIP6 FYRD1 COL6A3 TOP3B ARGLU1 CFH ACVRL1 AP2S1 PKN1 SUCLA2 PRICKLE4 PRKAB1 ZNF692 MUC20 CYBC1 EFCAB11 DNAJB13 P2RY14 CXorf38 SHROOM1 ELMO1 NFKB2 MSTO1 MSANTD2 PLEKHF1 POLB ELP2 CNN2 RGS19 RYR1 SULT1A4 PRKCZ SNAPC5 NAA35 BCAS3 STK25 TRADD IMMP2L DUOX1 CAPRIN1 LLGL2 CENPM TRMU TMEM164 DST UBXN11 ARHGEF6 APH1A KIAA1328 RAPGEF1 FMO5 SPHK1 INPP5K DMBT1 SRPK2 ZNF207 MCMDC2 SULT1A2 WDFY3 NT5C2 IGFLR1 NEO1 TAF13 ZNF532 ZNF530 TBC1D23 MARK2 LIMCH1 SNX5 ZNF765 TSC2 PNISR RPL23 TPM4 NAP1L1 VOPP1 HTATSF1 SLC25A13 MR1 SLC25A45 ARHGEF4 CDK16 HES4 SMUG1 IQCH TMEM107 MAGED2 ACHE CFAP20DC LYNX1 CCDC60 ZNF675 PRKAR1B ZDHHC16 LIMS2 SMAP1 GDPD5 RUMY1 KIF6 ZNF426 ARHGEF26 ZNF365 PTPN6 ABL2 SLC26A6 HNRNPA2B1 CNOT8 PHF8 ELF4 ZNF682 ZNG1E MAST4 FGF11 CCL4L2 RAB28 SRSF5 D2HGDH CANT1 TMEM170A FXR1 SRP19 RUVBL2 LRRC75B TUBD1 VLDLR CD200 SNAPC2 ASB8 RCSD1 CCDC157 TRAPPC4 MRNIP LTBP4 ZMYND8 PPARG ZNF263 DAP3 TREX2 TRIB1 CCDC74B SNRPB2 XIAP COL4A6 ATG16L1 GLT8D1 SLC25A1 SEPTIN4 PFDN5 CALD1 HMGA1 NINJ2 HMGN1 MTFP1 LIMA1 OSR1 TARS2 ELOC KXD1 CLDN11 SLMAP CDH24 RDH13 MAP4 MYO5A PHKB RMDN2 FMO3 ZC3H13 EFEMP2 SLC20A2 PPP4R3A PIP5K1C RABEP2 RBCK1 CNOT2 ABCD4 ZFAND5 ABCG2 ATXN2L HDDC3 CALCA STAP2 KDM6A GOLGA8B PLEKHS1 PLD1 CDKL1 KANK3 RALGAPA1 NR3C1 CMC4 RERE KCTD13 KLK11 KCNH2 TTC39A KHDC1 ZGLP1 TCAIM ABTB1 UBE2I CFAP144 OSBPL8 USP21 SLC16A5 SUMF2 EVI5L RHBDL2 USPL1 MACROH2A1 RPL17-C18orf32 MDFI MRPL55 RXYLT1 ENTPD5 FAM221A PCBP2 CDKN1C PHKG2 LIMK1 TNS2 DRC8 ZNG1F LEPR ERG KDM2A OSGEP PTPRB VCF1 LSR KANSL1 SCHIP1 KCNMB1 DDRGK1 ABCA2 SULT1A3 BLTP1 SLC25A25 ZFP41 ERI2 NEDD4L SLC25A46 ANKRD13D CCDC51 APOC1 ERBB3 SLC52A2 L3MBTL3 TRABD2A COQ8A ARHGAP44 ZBTB7B RPL26L1 LMO3 CYB561D1 CAMLG MYO18A MYO5B SYNC LAMA4 NAB1 PARP3 ZZZ3 BIRC7 ECT2 PALM2AKAP2 CDCP1 TAMM41 SAFB2 ZNRD2 DRC3 ZNF275 MID1 PSPC1 ERRFI1 USP19 LY9 ERC1 SCML1 GAS7 ATP8B3 STON1 DAG1 PLXNB1 CEP78 PLAGL1 ZNF575 NHSL1 CD47 SPART VNN2 PAAF1 SENP6 STX2 ST3GAL4 MIOS CD58 FBXW7 SLC67A1 PLXDC1 NAP1L4 ULK4 APBB3 TSPAN14 NTPCR ZNF438 KIAA0513 WWP2 CLSTN1 MRPL30 GUCD1 AFDN TMC6 CFAP410 POLR2L NFYB SPTAN1 ETFA ZNF678 NAT1 PRKRIP1 SCLT1 SYNE2 MGAT4B CLK4 MARCHF9 ADRA1A GBA1 PP2D1 UNC119 MBNL1 GRB10 SLC4A7 PCGF2 TIGD6 CDIPT SUOX NUTF2 FAM107B WDR89 DOK4 DNASE1L3 IL33R TMC5 ZNF189 NEMF ICMT ADGRD1 SIGIRR DERL2 DLG3 DNAJA4 SCO2 PCLAF PIK3C3 RIOX2 GPM6A SPATS2 CUTC GINS3 ZNF329 CORO1B MROH6 FBXL20 SNX14 CAMK2D ZNF780A FGFR1 SLC11A2 PGF ABLIM2 ANKMY1 TPRA1 SMAGP MFF EEF1AKMT3 RCC1 TNFRSF12A TREM2 MUC1 DNMBP PDLIM5 CPSF7 COQ4 LGMN SLC25A29 SPATC1L SLC29A4 CALHM2 CTNND1 TNFRSF25 ERLIN2 PLSCR1 SMARCC2 KCTD21 WHRN ADAMTSL2 DIXDC1 HNRNPA1L2 QKI RAB15 KIF3A MOK PHF19 KIF13A C1orf116 CYB561A3 LAS1L CLEC16A RUBCN GSDMB PLGLB1 C1orf159 EPS8L1 INF2 DDHD2 BOD1 ZBTB45 MACF1 MAX OSBPL9 TMEM130 RBM47 RPL28 RC3H1 ADAMTS16 YPEL3 MDH1B PML RNF38 PTAFR ZNF483 ADAM15 BUD31 RASSF1 NAAA MYH11 AHDC1 ATP11A DENND3 ATP5MJ ODF2L PINLYP EHBP1L1 SP140 MMP17 MYO1B GINS4 ELP5 KICS2 ARRB2 CDIP1 SUN2 ATMIN CPNE1 USP36 NRN1L ARHGAP6 IKBIP SH2D4A SIPA1 ANO7 SYTL2 DUT PGAP2 CCT7 PMEPA1 DIDO1 LRRC27 NUSAP1 TP53I3 MKNK1 TAF1A USP31 CGGBP1 DSN1 FAM161A NKX2-1 SYMPK CHEK1 PTPRE CCSER2 TNNT2 DTX3 LRRC37A3 SLC35A3 PLCE1 FMNL1 SPTBN1 ADD3 PHACTR2 ANKRD12 FHIP1B KIF21A PREPL NREP NPHP1 RNF166 ZNF687 MROH1 CAV1 LGALS3BP PLB1 ITGB1BP1 NLRX1 ZNF286A INPP4B LONRF1 UVSSA C8orf82 RABL2A BLOC1S6 PSMG3 OSGIN2 VPS9D1 CEBPG PLCB2 PI4KB IL18BP LDLRAD4 HOPX SLC8B1 LRP2BP EXD2 PHLDB2 HNRNPLL BMF LTB4R RAPGEF2 NSD3 ZC3H7A POU6F1 B3GALNT1 GNPDA1 UBE2G2 BAZ1A DNMT3A MRPS12 CYP46A1 FNBP1L FLNB FAHD2A ARIH2 TRMT2B MICAL1 PPFIBP1 HYCC2 ZCCHC10 RPS20 SLC38A7 TMEM44 DENND4C GLI4 ZNF90 PARD3 FUZ FAXDC2 INTS14 TEDC1 ESCO2 JADE1 NLRP1 C20orf96 PLOD2 DGCR6 RALGDS AK9 ZNF646 ICE2 SEC31A ETFRF1 NIN CACNB3 ASPHD1 MYL6 SRC EDRF1 TFDP2 TAOK3 ABCF2 RWDD2A NME9 CCDC91 F8 SYNE1 SRSF2 CRYAB C1QTNF6 IL7R C19orf25 AHCYL1 C1D SNX19 PPIE ZNF91 CCDC66 XRRA1 PHYH GGT6 U2AF1L4 ANKRD44 SIRPB1 HERPUD1 NSFL1C GRB7 AFTPH EXPH5 UAP1L1 CFAP157 TYMS STRADA HENMT1 PAK1 FBLN2 INO80E ZNF527 COL16A1 ETV4 ARHGEF1 TESMIN WWC2 TMEM126B RORA ECHDC2 DGLUCY WSB1 LYSET ARAP1 NKTR DNAAF1 PRELID3B ASAP2 DNAI1 TRAPPC9 FAM228B GATD1 TEPSIN NOL12 BCL6 ABHD17A ARHGEF7 PAPOLA ARMC3 SYNPO2 VRK3 FMNL3 ZNF83 OBSCN CNTRL BCAM ENO3 ISOC2 ANKRD65 PCBP4 BRF1 LDB1 DNAJC19 THYN1 ARK2C SPIN2A TRIM73 GGT1 PLEKHA8 C2CD5 BEST1 DMAC2 TRA2A REPIN1 GFER ECHDC1 MATCAP1 TRIP12 GAS2L1 PTGER3 ADSS1 KLC1 BUB3 CYREN ZNF786 DIPK1B PPM1M MITF ARHGAP5 FAM167A ITPRID2 ZNF550 ANKRD49 TRPM6 C6orf141 PURG ADAMTS2 TTLL3 SCEL BCAR1 SLC43A1 TIMM8B STEAP3 PATJ ZNF7 ZNF276 GFOD1 MPHOSPH9 RIPOR1 CCL14 MTMR1 SMARCD3 PRPF40A YIPF1 ESYT2 TFDP1 COX7A2 SMARCAD1 FAAP100 HIRA ELF2 ZNF264 LTO1 CCM2 RPAIN PPP4R1 FAM120B CFAP43 AKIP1 PBRM1 KIFC3 SH2B1 ZFR2 NFATC2IP RUVBL1 RNF6 COL13A1 LIMS1 DTX2 SH2D3C SDK1 FLYWCH1 CAPN8 CASP3 RAPGEF3 SVIL ZYX ATP9B TMEM213 TTC7A CD36 ATP5MF SLC39A8 SDCBP2 THOC5 S100A2 PCNP SPTB IRF7 CFAP221 DMKN SNTB1 MIDEAS MARF1 SCMH1 HIGD1B UBA1 ITGB4 DNASE1 S100A6 FPGS DIABLO BCS1L ICAM3 INPPL1 EPS15L1 RGS12 IREB2 SHPRH CBFA2T3 TBC1D3F HYAL2 EOLA1 LCORL MIS12 PACS2 MMP19 IFNAR2 GALK2 CSNK1G3 WDR55 ZNF395 TTC14 DDX3X ZNF124 ATP2C1 NBPF10 C5orf63 EXOC6 ILK HIPK3 ZBTB4 NT5C3B EIF3E ANXA11 HSF2 ANKLE2 C19orf12 RASSF7 PGBD2 SPECC1 GSTT1 ABHD11 ADAM12 GLUL SFXN2 FAH TSEN2 PTHLH GIMAP6 RIBC1 PIKFYVE STRBP ANTKMT RGS3 NR2F2 NAA25 ASXL1 RPS9 NSMF FDPS LAX1 MTA3 SSR4 PSPH EXOC1 TNPO2 TMEM218 CCDC180 ARMC6 PALM SH3D19 IDUA ECE1 RPUSD1 CASK ACIN1 SDHAF2 PUM2 NR1H3 AKAP8L VCF2 TMEM106C CRYGS TROAP YME1L1 PRKACB NME1-NME2 SETMAR SMG1 PC SPAG8 DCTN3 MAP3K21 ILDR1 KIF27 CFAP68 PDSS2 KCNN3 USP53 CIART GPER1 EPB41 UNK CEACAM21 PLEKHG3 RALGAPB CXXC5 SPHK2 DYNLL1 NR2C2 C18orf32 ZNF76 NBPF11 FBXO17 PDLIM2 IFT46 FARP1 CFAP100 TMEM266 RAD51B GOLGA4 OTUD4 TCF3 METRN ATP6V0B DMPK TNRC18 NPRL3 PDPR YIF1B MIA2 L3HYPDH WIZ SFR1 NARF RPL32 CRCP ZNF66 RCOR3 FBXO5 CEP76 IL11RA OFD1 POMT1 HECTD1 MRPL43 AKAP7 METTL23 NEK2 MLF1 YIPF2 SMPDL3B GPALPP1 ABLIM3 AKR1C2 PIP5K1B DDX11 PACRGL SMPDL3A MLH1 CHORDC1 SHF EPHB6 NFIB ZNF449 TNFAIP8 PTK2 ISLR ARHGAP9 TPGS2 SAR1B MYH14 COPS7B BDKRB2 SLC35A2 AKAP6 SEPTIN5 CYRIB RIPOR2 ENAH CEP152 TAF9 RDH10 POLR1C XPO1 SEPTIN9 SPRY1 SERPINH1 BCAS4 ZNF362 COX7C PDE4D MAP3K12 CFAP276 UBE3B CEP290 FRMD4B EHBP1 FBH1 IMMP1L CREBZF VXN CEP164 ZNF326 NFATC4 ANKDD1B H2AZ2 NUDT2 TBX1 FMC1-LUC7L2 MAFK RCAN2 HMCES BTN3A3 KAT5 TMBIM4 CLK2 CEACAM1 PIGV TSC22D4 P4HA3 SH3KBP1 COMMD5 COL12A1 TEAD1 GCNT2 FAM131A MAZ MDGA1 PSMF1 SRSF11 CAMTA2 CASP1 ZNF540 CXCL12 UBE2E1 MPST HNRNPH1 WTAP TMEM205 CETN3 CCDC82 RETREG1 RANGAP1 BRPF1 EPB41L1 COBL RTN4 DERL3 SNRPA1 SMAD4 IHO1 ELMOD3 RAPGEF6 GRIA3 DYNC1I2 FKBP4 C4orf36 NCF4 FNIP2 TRIM29 METTL21A PAN3 LETM2 MTERF1 ANKRD17 PDGFA SH3BGR RPL21 LMNA ACP6 SESN1 PPP1R12B RPS2 ACOT7 TSTD1 HMGB1 FGFR1OP2 CCDC18 DDX17 PPIP5K1 APOBEC3B MRC2 NEK1 PLCD1 ESRRA MUTYH NSMCE4A ARFIP2 HNRNPF ADAR ITGBL1 MYO1C SMAD2 TM4SF18 MTERF2 RHOT1 CLASP1 KANK2 PTPA FHL2 ARAP3 EXOSC10 FBXL22 R3HDM1 CD44 LARP1B LUC7L EIF3G NLE1 ROGDI RFFL GLMP GRK6 NPIPA5 RBP5 THAP2 EMC9 BBIP1 PRC1 FAM47E TARBP2 DOCK10 SPEG SMAD6 CDYL RAD52 ZNF317 PNPLA2 GDAP1 JKAMP UQCRQ CCNL2 VDR SLC4A2 MEIS3 PLA2G6 CLK1 FASTK DCAF11 TCF12 NTM SOD2 SQSTM1 ACOT2 UGP2 ALG9 MARCHF10 ZBTB7C NADK PRDM2 SH3BP4 MTMR3 KCTD7 RBM38 PTRH2 MICALL2 KLHL5 TTC12 FXYD3 RAP1GAP TPM1 ANK3 RPL39L MYL5 ALG2 DEF8 ABI1 CIMAP1B DNAAF9 TEAD2 CYFIP1 OGG1 MRRF NPIPB3 ST3GAL5 ICAM4 CCNO HSCB FAR1 IP6K2 LGALS9 LY6E SYTL3 BOD1L1 RNF146 NDRG2 NTAN1 ICA1 SULF2 ZNF783 FBXL18 ADGRE2 KIAA0040 SLFN12 MAGI1 PTCH1 MAP4K4 SLC2A11 PCSK7 CIRBP ARL6IP4 TSPAN4 PDLIM3 CEP15 FBXW8 TCIRG1 OSBPL1A RHOC ZBTB43 PCED1A TNC MS4A6A GUCY1A1 CAPG BCL11A FPGT-TNNI3K RNPS1 MTRFR APBB2 RBM5 LRRC32 ACYP1 SNX21 LMAN2L RSRC2 FEZ2 CCDC85C EGFL7 CUL7 NXPE3 SLC10A3 KLHDC4 HSD11B1L FN1 RIC8B ZNF208 RHOBTB2 TMPO TMEM165 CXADR SINHCAF IRF3 BMP8B UBE2W SOCS2 DUS4L GARIN5A UMPS IQCB1 USP33 PSMG4 HSD17B7 NAV1 CYP3A5 SERTAD3 CALCOCO1 EBPL BZW2 ELF5 FYN TMEM91 MCF2L2 METRNL LDLRAD1 SIRAL2 CC2D2A MGRN1 RNF167 RNF145 AQP7 YIPF3 SLC25A22 ZNF792 OGFOD2 LETMD1 SMAD7 PLEKHA1 RPP14 TUFT1 HERC2 BICD2 PARP11 ABCC6 CSNK1E FBXO44 C21orf58 LRRC23 NOS1AP GAS6 AKAP17A ADGRG6 STEAP4 CEP112 ANAPC5 NSRP1 ZNF875 ZNF219 HAUS3 TKT CEP126 PTPN4 PHC2 ATP11C SRSF6 SLAIN2 KIAA1671 THOP1 SLC15A4 ADNP MIB2 GSTO2 HNRNPL CFLAR NFKB1 C1orf167 APOL3 NRG1 CCNT1 SLCO4A1 TRO TMEM161B OGFR ATP5F1C C11orf68 COASY HSPA14 MYLK EPS8 BABAM2 SLC44A2 NUMB WARS1 TIA1 MBNL2 CELF2 PFKM CLCN3 ANKRD11 PHF6 WNT2B KIAA1217 TBC1D5 UBA7 PDE4C BANP MYH10 DNASE1L1 SLC35H1 HYAL3 APPL2 PTK7 NAA38 CNNM2 DBF4B BORCS5 IL17RC USP35 TRMT10A CSGALNACT1 EXOSC9 ATP6V1E2 CRELD1 BCL2L11 GGA3 ADAMTSL4 SULT1A1 ZMYND11 SPATA33 IRAK4 UBA52 GPS2 PPIA FILIP1 ZNF726 TGIF1 LEMD2 BCAT1 AOPEP GLMN PSMC5 DONSON VEPH1 METTL17 RGN CCDC141 USHBP1 GPR68 EIF4G1 EXD3 SYT17 ERCC2 TEX9 NEK6 TRIM11 ACOT8 KIF12 KIAA1191 MYO10 MDM4 SEPTIN8 TCF7L2 SUGP2 MYO1G CABIN1 FOXP1 MTMR11 SORBS3 IL16 ZNF724 WIPF1 THTPA ZNF266 ZNF700 AP1G2 SLC25A16 CENPO FLNA RIF1 ADPRHL1 CDC14B CCDC106 SREBF1 FHAD1 VDAC3 TMEM263 BBC3 LIN54 BMP1 ZNF195 H3-3A MORF4L2 SEPTIN6 DNAJC4 NIPA2 MEST ZNF385B ARHGEF28 BECN1 MSLN HIPK2 BRD8 GABPA GTF2H2C SH3BP1 GOLGA3 TMCO6 POLL NUDT16L1 UBA5 PLEKHG6 C4orf33 RSRP1 PDCD10 ADHFE1 FCRL5 COBLL1 DNAH14 TFEB VWA5A CENPN ACOX1 GPSM1 HMGXB4 SLC3A2 RAB3D RPS25 PRMT2 AP2B1 TSPAN12 EBAG9 NNT SWI5 PABPN1 DOCK6 MAPRE2 BICDL2 BTF3L4 SCAND1 TRAP1 NIF3L1 TACC1 AP1B1 BTN3A1 CPNE5 MTRR TBL1X RBM26 TBC1D7 RPLP2 RITA1 RBM6 RAN IDS STKLD1 DPEP2 TNNT1 ZNF708 PISD SSH2 CCDC17 PRKG1 FOS ADARB1 NECAB3 FAM111A SETD4 TBL2 DGKA UBN1 VAMP2 NCOA7 KLHL7 CKLF NDRG1 TSSC4 ZNF780B CYB5R2 METTL26 TMEM234 ZNF821 ZNF468 PNKD ELF3 BMP2K SLC19A1 CCDC120 DYSF ARHGAP11A TAF6 TAFA5 TMEM139 ZNF398 ATP8B2 SET SLC66A2 TJP3 BMAL1 MYOM2 CASP8 SOX7 ERBIN PRRT2 ABCA9 ALS2CL BAG5 UFD1 CDKL3 SLC2A8 ACOT9 EMC8 GALK1 PTS NCOR2 VGLL4 TRIM7 ZNF384 RAD17 CELF1 SLIT2 PTPRS POC1B SSBP3 RPL17 RPS14 PI4KA ZNF154 CHTF8 RWDD3 MS4A15 PALLD LANCL1 MRTFB EPB41L2 LRRCC1 NAT14 RELA GRIK5 WNK1 MCM7 ZNF585B OAZ3 NT5C RUFY3 AAGAB CCDC144A ARMC5 HOMER3 CATSPERD TCF20 TUBGCP2 ZNF846 ADGRG1 BAIAP2 DTNA TEF VKORC1 TNIP1 PEX11A TMEM25 AUTS2 EEF1AKMT1 ZNF160 SCRIB RUFY1 STK40 IYD HMGCLL1 COQ10A ACSS2 PITPNM2 ZNF717 SNX27 IL5RA NMRK1 ZNF691 TM4SF1 ISCU ATF5 EFHC1 RNF7 RPP40 TRIM13 ARHGAP32 MX2 CISH SCAMP5 ABI3BP BAZ2A LAMTOR5 BICDL1 PAIP1 INPP5B SLC39A3 AKT1 SLC12A8 RIMKLB FNTA B9D1 TMEM150A RASA4 ANAPC11 TMEM219 MELTF THNSL2 MGAT1 PCDH11X STK16 PAQR5 GABARAP CAST MARCHF6 FAAP20 RPLP0 SLC35G1 TUBB3 SIN3B KPNA2 NPHP3 NAA60 EDF1 NAPSA CHID1 PLEKHG5 DNAAF5 PCSK6 PPFIA1 ZNF581 ZNF771 NFKBIZ CCDC14 NPDC1 SEMA4D APP STX16 MRPL2 CTPS2 GSE1 MYO6 CREB3L4 CLN3 TRNT1 TTLL7 FNDC3A

Column: 41392_2022_1098_MOESM2_ESM.xlsx-Table_S2-Table_S2_Differentially_expressed_RBPs_in_LUAD; 41392_2022_1098_MOESM2_ESM.xlsx-Table_S2-Unnamed_1
Caption: We identified 3688 AASEs affecting 208**1**  Supplementary Tables
Genes (100): EZH2 UCHL5 TERT OASL ELAVL4 DARS2 RTL3 ZFR2 DAZL ESRP1 TNS1 PABPN1L CELF3 APOBEC1 HLTF DSP ADAD2 CSTF2 H4C8 NOVA2 DCAF13 BZW2 TNPO1 TDRD5 PABPC1L NQO1 RPP40 MEX3A BARD1 ELAPOR1 ALDH18A1 AFF3 RNASE13 NLRP11 SMAD6 RPS28 ENO1 KNOP1 DKC1 INTS8 A1CF BRCA1 ENDOU DCN ELAVL2 HEATR1 PARP1 NME1 NR0B1 IGF2BP1 ZFP36 CAVIN1 YBX2 LIN28B PDIA4 WDR3 EIF4E1B AZGP1 PIWIL1 NAA38 PUS7L IGF2BP3 CNOT11 H1-5 DDX53 CTIF MRPL54 AHNAK NUSAP1 EEF1A2 ADARB1 S100A4 TDRKH PUS7 PPARGC1B KIF1C ZNF239 DQX1 ERN2 NXF3 L1TD1 MSI2 KHDRBS2 CFAP65 RPS29 EXO1 CTU1 POLR2L MKI67 CSRP1 DDX4 ZC3HAV1L RPL39L MKRN3 TDRD1 ELAVL3 RBM12B CELF5 RNASEH2C MARS2

Column: 41392_2022_1098_MOESM2_ESM.xlsx-Table_S3-Unnamed_1
Caption: We identified 3688 AASEs affecting 208**1**  Supplementary Tables
Genes (88): CTIF DQX1 NQO1 MARS2 ZC3HAV1L WDR3 CTU1 ALDH18A1 S100A4 SMAD6 TERT HLTF PARP1 POLR2L AFF3 INTS8 CAVIN1 PUS7 RPS28 ZFR2 NME1 ERN2 NUSAP1 DARS2 H4C8 DCAF13 RPP40 RNASEH2C DKC1 TNS1 KNOP1 RTL3 KHDRBS2 ZFP36 BRCA1 ADAD2 TDRKH RNASE13 PDIA4 CELF5 PABPC1L NXF3 EEF1A2 ZNF239 CFAP65 EXO1 YBX2 RPL39L HEATR1 PUS7L MEX3A AHNAK RPS29 MRPL54 EZH2 UCHL5 NOVA2 BARD1 MKI67 RBM12B PABPN1L BZW2 MKRN3 ELAVL4 DSP DDX4 ELAVL3 CNOT11 ENDOU DAZL PIWIL1 PPARGC1B ENO1 IGF2BP1 MSI2 ADARB1 ESRP1 APOBEC1 TNPO1 H1-5 IGF2BP3 L1TD1 OASL CSTF2 NAA38 KIF1C CSRP1 DCN
